Gene lists read by software from the paper's tables and supplementary files (Rummagene). Names were converted to human gene symbols, whatever the organism studied; row order is not kept.

Genes (41): NOTCH1, RUNX1, MSH6, SMO, MLH1, BRAF, MYCL, SMAD4, SMARCB1, EZH2, FGFR3, MYCN, NRAS, CCND3, CDKN2A, FGFR2, PTEN, AKT2, RB1, TSC1, PIK3CA, MDM2, SETD2, SMARCA4, KDM5C, MYC, MET, FLT3, FBXW7, KDM6A, VHL, APC, TET2, TP53, ERBB2, CCND2, KRAS, MSH2, FLCN, KDR, GNAS
Column: oncotarget-08-97025-s002.xlsx-Results-gene_MNV
Caption: 62 drugs have higher precision when predicted by combining multiple gene alterations via RF (**Supplementary Table 1**)

Paper: PMC5722542
